Paper: PMC7252647
Gene lists read by software from the paper's tables and supplementary files (Rummagene). Names were converted to human gene symbols, whatever the organism studied; row order is not kept.

Column: ppat.1008539.s008.docx-0-S_mansoni_Gene
Caption: were highly homologous to known mammalian PARP and sirtuin family members (Fig 1A and **S1 Table**)  Genomic Reconstruction of NAD metabolism in S. mansoni.S. mansoni genes predicted by homology to be involved in NAD biosynthesis or catabolism were identified as described in Methods. The gene name and protein function, the S. mansoni Locus Tag (Smp) and Uniprot ID, and the Uniprot ID of the putative human ortholog are indicated. All listed Smps are predicted to encode full-length proteins. The E-value is the parameter describing the likelihood to have a match between the query and the target sequence for a random occurrence, when searching a database of a particular size. Low E-value indicates that the alignment is due to common ancestry rather than a random chance alignment. Coverage is defined as the percentage of full-length S. mansoni that matches the homologous human protein. NACE: Predicted NAD consuming ectoenzyme. PNP: Predicted NAD salvage pathway enzyme responsible for converting NR to NAM. MTAP: Predicted NAD salvage pathway enzyme responsible for converting NR to NAM. NAMPT: Enzyme involved in the conversion of NAM to NMN. NMNAT: Enzyme involved in the conversion of NMN to NAD. NAPRT: Enzyme involved in the conversion of NA to NaMN. NADS and GAT: NADS and GAT are predicted to form a stable two-subunit NADS, similar to that already observed in T. thermophilus [67]. NADS is predicted to encode the core synthetase domain involved in converting NAAD to NAD. GAT is predicted to encode the glutaminase domain involved in supplying ammonia for the conversion of NAAD to NAD by NADS. NADK1-2: Enzyme involved in the phosphorylation of NAD. PARP1-2: Intracellular NAD consuming enzyme. TNKS: Intracellular NAD consuming enzyme. SIRT1-2,5–7: Intracellular NAD consuming enzyme.(DOCX)  Click here for additional data file
Genes (16): GLYAT MTAP NADK NADK2 NAMPT NAPRT NMNAT1 PARP1 PARP2 PNP SIRT1 SIRT2 SIRT5 SIRT6 SIRT7 TNKS
